Source: Rummagene, which extracts columns of genes from supplementary tables. Genes are given as human symbols even where the study used another organism, and not in the table's order.

Genes (229): INTS9, SLC12A6, PET117, ZNF311, MYCL, SLC1A3, WDR24, AURKAIP1, GRIA4, SIGLEC14, SNTG2, NTN3, ACSL3, PRDX1, RBBP5, AQP2, MBD1, MAPRE2, SIAH3, ZNF462, CR1L, CRTAC1, VPS4A, SH3YL1, EHMT2, ADGRL2, GNB4, SNX30, SGMS2, MKLN1, NPM1, PTPRM, ZNF565, EXOC6, UBL3, HADH, TRAPPC3, WRN, HOXA13, NOM1, SLC25A17, RPUSD2, FYN, RTN3, NGFR, ADAP1, CELF6, STARD13, POLG, PXDN, LRP10, UBR5, SLC38A7, ARB2A, PRDM11, BBS9, CLEC16A, LPP, PTH1R, LDLRAP1, SMOC2, CFAP74, SUMO1, COQ10A, POGLUT3, KLHL24, PPP1R11, CTH, TALDO1, SMAD7, SLC7A5, GAS7, EDC3, ZNF608, RSPH4A, TOP1MT, SAMD12, BMPER, CCDC90B, PHYH, GOLGA5, PTCH1, BTBD7, UFC1, AOPEP, UNC5B, TTYH2, GNAI2, LTBP2, SRSF7, NFATC1, SPIDR, DCTPP1, SLC26A2, PSTPIP1, TMEM52, EIF3F, ALDH4A1, KCTD13, TMPO, TOMM7, AFG2B, ABCA1, TMEM135, FKBP14, GNAZ, TMEM42, SLC34A1, ZBTB22, FMN1, UHRF1, AHRR, TJP2, TLL2, PAMR1, GPA33, PIP4K2A, PRDM16, ANKRD10, ADGRF4, ZRANB2, WAPL, DPP3, SCAPER, ULBP2, PRSS36, MAPK7, LRBA, SAE1, ANKRD33B, SMARCA5, CCSER1, TRAPPC13, UBAC2, SCN9A, MCFD2, FABP4, DCAF4, GREP1, YIPF2, PRG3, PPP2R3A, TBC1D8, RDH10, L3MBTL1, PSMD9, USP6NL, IKZF5, EBF1, UBE2G1, GSTO2, NOTCH1, DUSP7, THBS4, MLH1, SGK3, SUPT3H, ADGRG5, ANKH, SRGAP3, OR4F15, PTPRN2, TRMT10A, LYNX1, FHIP2A, SLC39A7, GPD1L, RNH1, DLX5, LRP1, PDE12, PCGF3, CYP1B1, ACAD11, PPP3R1, SRSF1, LTBP4, ADIPOR2, ZZZ3, GPN3, NAPB, RINT1, KIF9, IFRD1, MOCS2, SMPD4, PRR7, CACUL1, LRRC28, CENPQ, LEPR, LINS1, DPP6, LRSAM1, CLEC9A, MFHAS1, IFIT3, DAGLB, ESRRA, ADARB2, ATM, LRP12, NCOA7, TRIP13, INPP4A, RAB30, PYCR3, CDX1, NTRK3, CPSF4L, PAG1, FUT8, RBM23, LAMTOR5, ARID5B, AGAP1, CDK6, CDK11B, TBC1D20, SEMA6A, ORC4, LAMA3, NAP1L4, TRIB2, VMA12, PALLD, CACFD1, EEF1A1, PRKD3
Column: 13148_2019_697_MOESM1_ESM.xlsx-CpGs_with_q_0_15-UCSC_RefGene_Name
Caption: significant differential methylation was observed in the 3′ untranslated region (3′UTR) of the gene CYP**1**  CpGs from the literature associated with SPY in our data. Results are shown for the ANCOVA with SPY for all CpGs with q < 0.15 in our EWAS that map to genes harbouring a significant CpG in an EWAS on buccal swabs [22] or were reported as replicated in at least two independent EWAS on blood [32]. (XLSX 47 kb)

Genes (15): SLC39A7, PRDX1, TMEM135, SLC7A5, LTBP2, EDC3, PPP1R11, NPM1, CYP1B1, LAMA3, MFHAS1, PRDM11, ADAP1, UBL3, ANKRD33B
Column: 13148_2019_697_MOESM5_ESM.xlsx-q_0_15_DM_p_0_05_DE-UCSC_RefGene_Name
Caption: measurable effect on gene expression in vivo. At a significance threshold of FDR = 0.0**5**  Correlation of associated CpGs with association of transcripts. Shown are all CpGs with q < 0.15 that map to genes that were differentially expressed in smokers with a nominal p value of < 0.05. (XLSX 14 kb)

Genes (17): NQO2, GPX2, KMO, ATP10B, ANKRD33B, CYP1A1, SERPINB13, UGT1A6, ANKRD6, UGT1A7, NQO1, ALDH3A1, EGLN1, CYP1B1, EIF2S3B, KRT9, PPP1R3C
Column: 13148_2019_Article_697.nxml--Ensembl_gene
Caption: Benjamini & Hochberg, 20 genes showed differential expression between smokers and never smokers (Table **5**)  Differentially expressed transcripts in smokers compared to never smokersCYP1B1 aNQO1GPX2ALDH3A1CYP1A1 aRPS9ANKRD33BUGT1A6KRT9EIF2S3BUGT1A7SERPINB13NQO2KMOATP10BEGLN1PPP1R3CANKRD6

Paper: PMC6647091
